Source: Rummagene, which extracts columns of genes from supplementary tables. Genes are given as human symbols even where the study used another organism, and not in the table's order.

Genes (6): MYH7, TTN, LTBP2, MYH6, XK, MYBPC3
Column: mmc1.pdf-0-Gene

Genes (8): XK, OBSCN, MYBPC3, FHOD3, PRKAG2, GAA, MYPN, MYH11
Column: mmc1.pdf-1-MYH7_TRDN

Genes (91): TIMP4, CXCL16, COL1A1, ITGB2, SELP, SPP1, SERPINE1, PLAT, ALCAM, TNFRSF11B, RARRES2, AXL, EPHB4, IL18BP, IGFBP2, TREML2, MMP9, KLK6, PGLYRP1, CCL2, IL33R, CD163, PON3, ACP5, HSPG2, F11R, FAS, IL1R1, CHI3L1, IL1R2, CHIT1, TFPI, IL2RA, CNTN1, MEPE, ANPEP, DLK1, VWF, PCSK9, CTSD, CCL16, LGALS3, TNFRSF10C, CSTB, SIRPA, SELE, TNFRSF1A, LTBR, MMP2, CTSZ, GDF15, EPCAM, PLAU, CD93, IGFBP7, MB, GRN, RETN, EGFR, PI3, MMP3, PECAM1, LGALS4, IL6R, IL17RA, TNFRSF1B, SCGB3A2, TFRC, SPON1, NOTCH3, CDH5, ICAM2, BLMH, CASP3, GP6, CCL24, PRTN3, CPA1, CCL15, PLAUR, IGFBP1, AZU1, FABP4, TNFRSF14, SFTPD, CPB1, TNFSF13B, PDGFA, MPO, TFF3, LDLR
Column: mmc2.xlsx-Table_S3-Gene

Paper: PMC13562417
